Paper: PMC4746273
Gene lists read by software from the paper's tables and supplementary files (Rummagene). Names were converted to human gene symbols, whatever the organism studied; row order is not kept.

Column: BMRI2016-6191307.nxml--Genes_involved
Caption: ended up with 30 unique regions which were only altered in the patient group (**Table 1**)  Overview of patient-specific copy number variations and the genes located in these regions, detected by array comparative genomic hybridization analysisRNPC3/AMY2B/AMY2A/AMY1A/AMY1C/AMY1BPRCC/SH2D2A/NTRK1GALMCOMMD1MALL/NPHP1MTHFD2LCDKL2CDH12PRKAA1GSTA2/GSTA1PARK2SDK1TYW1FLJ43692/OR2A42/OR2A1DEFA1TUSC3ROBO3/ROBO4/HEPN1/HEPACAMSLCO1B3/LST-3TM12/SLCO1B1DPY19L2MGAT4CANKS1BZMYM5GOLGA8A/GOLGA8B + MIR1233-/DQ593032/DQ582939/KI110855NOMO1/NPIP/PDXDC1CES1C18orf26NEDD4LDGCR6/PRODHALG12CT45-1/CT45-2/CT45-4/CT45-3
Genes (16): ALG12, ANKS1B, CDH12, CDKL2, CES1, COMMD1, DEFA1, DPY19L2, GALM, MGAT4C, NEDD4L, PRKAA1, PRKN, SDK1, TUSC3, TYW1
